Paper: PMC4600884
Gene lists read by software from the paper's tables and supplementary files (Rummagene). Names were converted to human gene symbols, whatever the organism studied; row order is not kept.

Column: elife08712s004.docx-0-Supplementary_Table_4_1
Caption: in growth when sphingolipid synthesis was impaired by myriocin treatment (Figure 1—figure supplement 1; **Supplementary file 4**)  Phenotypes of different trafficking complexes identified in the chemical genetic screen.DOI: http://dx.doi.org/10.7554/eLife.08712.021
Genes (23): COG6, TRAPPC3, TRAPPC10, VPS54, TRAPPC5, VPS51, SNX1, TRAPPC1, COG1, TRAPPC4, VPS35, COG5, VPS29, COG2, COG4, TRAPPC6A, GSG1, TRAPPC2, COG7, COG8, VPS53, TRAPPC9, VPS52
